Paper: PMC10863912
Source: Rummagene, which extracts columns of genes from supplementary tables. Genes are given as human symbols even where the study used another organism, and not in the table's order.

Column: ACN3-11-251.nxml-Table_1-Gene
Genes (28): ABHD16A ACADM ADAT3 ASXL3 ATL1 B4GALNT1 CHD3 CHD8 COL4A1 CTNNB1 ECHS1 FOXG1 GNAO1 GNB1 HEXA KCNB1 MAPK8IP3 PDHX POLR2A RARB RASA1 SATB2 SLC16A2 SLC2A1 SPAST SPTAN1 THOC2 ZMYM2
